Paper: PMC10067384
Source: Rummagene, which extracts columns of genes from supplementary tables. Genes are given as human symbols even where the study used another organism, and not in the table's order.

Column: CAS-114-1710-s003.xlsx-gene_list-Supplementary_Table_1
Caption: to hybridize and capture the genomic DNA of the target genes listed in Table **S1**  Table S1  Click here for additional data file
Genes (94): ABI1, ABI2, ABL1, ACBD6, ACLY, ACSL3, ACTB, ACTN4, ACVR1, ACVR1B, ACVR2A, AFF1, AFF3, AFF4, AGPAT5, AGTRAP, AHRR, AKAP9, AKT1, AKT2, AKT3, ALDH2, ALK, ALMS1, ALOX12B, ANKRD11, APC, AR, ARAF, ARFIP1, ARHGAP26, ARHGAP35, ARHGEF12, ARID1A, ARID1B, ARID2, ARID5B, ASIC2, ASPM, ASPSCR1, ASXL1, ASXL2, ATF1, ATF7IP, ATG4C, ATIC, ATM, ATP1B1, ATP8B2, ATR, ATRX, AURKA, AURKB, AXIN1, AXIN2, AXL, B2M, BAIAP2L1, BAP1, BARD1, BBC3, BBS9, BCL10, BCL2, BCL2L1, BCL2L11, BCL6, BCOR, BCR, BIRC3, BLM, BMPR1A, BRAF, BRCA1, BRCA2, BRD3, BRD4, BRIP1, BTBD18, BTK, CALR, CAMTA1, CANT1, CARD11, CASP8, CBFB, CBL, CCND1, CCND2, CCND3, CCNE1, CD274, WDCP, ZFTA

Column: CAS-114-1710-s003.xlsx-gene_list-Unnamed_1
Caption: to hybridize and capture the genomic DNA of the target genes listed in Table **S1**  Table S1  Click here for additional data file
Genes (103): CARS1, CASP8, CASP8AP2, CBL, CCDC6, CCNB1IP1, CCNB3, CD276, CD74, CD79A, CD79B, CDC73, CDH1, CDH11, CDK12, CDK4, CDK6, CDK8, CDKN1A, CDKN1B, CDKN2A, CDKN2B, CDKN2C, CDKN2D, CDX1, CEBPA, CENPA, CEP89, CHCHD7, CHEK1, CHEK2, CIC, CLCN6, CLIP1, CLTC, CNBP, COL1A1, COL1A2, COL22A1, COX6C, CREB1, CREB3L1, CREB3L2, CREBBP, CRKL, CRLF2, CRTC1, CRTC3, CSF1R, CSF3R, CT45A2, CTCF, CTLA4, CTNNB1, CUL3, CUTA, CXCR4, CYLD, CYP39A1, DAB2IP, DAXX, DAZL, DCTN1, DCUN1D1, DDIT3, DDR2, DDX5, DICER1, DIS3, DNAJB1, DNMT1, DNMT3A, DNMT3B, DOT1L, DUX4, E2F3, EBF1, EED, EGFL7, EGFR, EHF, EIF1AX, EIF3E, EIF3K, EIF4A2, EIF4E, ELK4, ELL, EP300, EPCAM, EPHA3, EPHA5, EPHA7, EPHB1, ERBB2, ERBB3, ERBB4, ERCC1, ERCC2, ERCC3, EZHIP, KNL1, MIA2

Column: CAS-114-1710-s003.xlsx-gene_list-Unnamed_2
Caption: to hybridize and capture the genomic DNA of the target genes listed in Table **S1**  Table S1  Click here for additional data file
Genes (98): ABRAXAS1, AMER1, CMTR2, EML4, EP300, EPC1, EPS15, ERBB2, ERBB4, ERC1, ERCC4, ERCC5, ERG, ERO1A, ERRFI1, ESR1, ESRP1, ETV1, ETV4, ETV5, ETV6, EWSR1, EZH2, EZR, FAM131B, FANCA, FANCC, FANCM, FAT1, FBXL18, FBXO38, FBXW7, FCHSD1, FERMT2, FEV, FGF19, FGF3, FGF4, FGFR1, FGFR2, FGFR3, FGFR4, FGR, FH, FHDC1, FHIT, FLCN, FLI1, FLT1, FLT3, FLT4, FMN2, FN1, FOXA1, FOXL2, FOXO1, FOXO3, FOXO4, FOXP1, FPR1, FRYL, FUBP1, FUS, FYN, GAB2, GABBR2, GAS7, GATA1, GATA2, GATA3, GATM, GLI1, GMDS, GNA11, GNAI1, GNAQ, GNAS, GOLGA5, GOPC, GPBP1L1, GPHN, GPS2, GREM1, GRIN2A, GSK3B, H1-2, H2BC5, H3-3A, H3-3B, H3-5, H3C1, H3C2, H3C3, H3C4, HAX1, HGF, NUTM2A, TENT5C

Column: CAS-114-1710-s003.xlsx-gene_list-Unnamed_3
Caption: to hybridize and capture the genomic DNA of the target genes listed in Table **S1**  Table S1  Click here for additional data file
Genes (106): CEP170B, CIP2A, CRACD, H3-3A, H3-4, H3C10, H3C11, H3C12, H3C13, H3C14, H3C2, H3C6, H3C7, H3C8, HACL1, HAS2, HERPUD1, HEY1, HIP1, HLA-A, HLA-B, HLA-C, HLA-DPB1, HLA-DQB1, HLA-DRB1, HMGA2, HNF1A, HNRNPA2B1, HOOK3, HOXB13, HRAS, ICOSLG, ID3, IDH1, IDH2, IFNGR1, IGF1, IGF1R, IGF2, IKBKE, IKZF1, IL10, IL6R, IL7R, INHA, INHBA, INPP4A, INPP4B, INSR, INTS4, IRF2BP2, IRF4, IRF6, IRS1, IRS2, ITPR2, JAK1, JAK2, JAK3, JAZF1, JPT1, JUN, KARS1, KAT6A, KDM5A, KDM5C, KDM6A, KDM6B, KDR, KEAP1, KIAA1549, KIF5B, KIT, KLC1, KLF4, KLF5, KLHL5, KLK2, KMT2A, KMT2D, KRAS, KTN1, LASP1, LATS1, LATS2, LGR5, LHFPL6, LIFR, LMNA, LPP, LRIG3, LSM14A, MAML2, MAP2K1, MAP3K1, MAPRE1, MAST1, MAST2, MBOAT2, MBTD1, MCPH1, MEAF6, MED12, MEN1, MET, SHTN1

Column: CAS-114-1710-s003.xlsx-gene_list-Unnamed_4
Caption: to hybridize and capture the genomic DNA of the target genes listed in Table **S1**  Table S1  Click here for additional data file
Genes (99): AFDN, KMT2A, KMT2C, LMO1, MALT1, MAP2K1, MAP2K2, MAP2K4, MAP3K1, MAP3K13, MAP3K14, MAPK1, MAPK3, MAX, MCL1, MDC1, MDM2, MDM4, MED12, MEF2B, MELK, MEN1, MET, MGA, MITF, MKRN1, MLH1, MLLT1, MLLT10, MLLT11, MLLT3, MLLT6, MPL, MRE11, MRTFB, MSH2, MSH6, MSMB, MSN, MST1, MST1R, MTOR, MUSK, MUTYH, MYB, MYC, MYCL, MYCN, MYD88, MYH9, MYO1F, MYO5A, MYOD1, NAB2, NACC2, NBN, NCKIPSD, NCOA1, NCOA2, NCOA3, NCOA4, NCOR1, NDRG1, NEGR1, NF1, NF2, NFATC1, NFATC2, NFE2L2, NFIA, NFIB, NFIX, NFKBIA, NKX2-1, NKX3-1, NONO, NOTCH1, NOTCH2, NOTCH3, NOTCH4, NPM1, NR4A3, NRAS, NRG1, NSD1, NTN1, NTRK1, NTRK2, NTRK3, NUMBL, NUP107, NUTM1, NUTM2B, OMD, PACS1, PATZ1, PAX3, PAX5, PAX7

Column: CAS-114-1710-s003.xlsx-gene_list-Unnamed_5
Caption: to hybridize and capture the genomic DNA of the target genes listed in Table **S1**  Table S1  Click here for additional data file
Genes (108): NUP93, PAK1, PAK5, PALB2, PARP1, PASK, PAX5, PAX8, PBRM1, PBX1, PCM1, PDCD1, PDE4DIP, PDE8B, PDGFB, PDGFRA, PDGFRB, PDPK1, PDS5A, PDYN, PGR, PHF1, PHF6, PHOX2B, PICALM, PIK3C2G, PIK3C3, PIK3CA, PIK3CB, PIK3CD, PIK3CG, PIK3R1, PIK3R2, PIK3R3, PIM1, PKD1L1, PKN1, PLA2R1, PLAG1, PLCG2, PLK2, PLXND1, PMAIP1, PMS1, PMS2, PNRC1, POLD1, POLE, POU5F1, PPARG, PPFIBP1, PPM1D, PPP2R1A, PPP3CA, PPP6C, PRCC, PRDM1, PRKACA, PRKACB, PRKAR1A, PRKAR2A, PRKCA, PRKCB, PRKCE, PRKN, PSIP1, PTBP3, PTCH1, PTEN, PTGFRN, PTPN11, PTPRD, PTPRK, PTPRS, PTPRT, PTPRU, PWWP2A, QKI, RAB35, RAC1, RAD21, RAD50, RAD51, RAD51B, RAD51C, RAD51D, RAD52, RAD54L, RAF1, RANBP2, RARA, RB1, RBM14, RBMS1, RELA, RET, RGS22, RNF130, RNF216, RNF43, ROS1, RRP15, RSPO2, RSPO3, RUNX1, SARNP, SDC4, SEC16A

Column: CAS-114-1710-s003.xlsx-gene_list-Unnamed_6
Caption: to hybridize and capture the genomic DNA of the target genes listed in Table **S1**  Table S1  Click here for additional data file
Genes (105): COP1, RAF1, RARA, RASA1, RB1, RBL1, RBL2, RBM10, RECQL4, REL, RET, RGS7, RHEB, RHOA, RICTOR, RIT1, RNF43, ROBO1, ROS1, RPL22, RPS6KA4, RPS6KB2, RPTOR, RRM1, RUNX1, RYBP, SDHA, SDHAF2, SDHB, SDHC, SDHD, SEC31A, SEPTIN5, SEPTIN6, SEPTIN8, SEPTIN9, SETBP1, SETD2, SF3B1, SFPQ, SH2B3, SH2D1A, SH3GL1, SHQ1, SLC22A1, SLC26A6, SLC34A2, SLC45A3, SMAD2, SMAD3, SMAD4, SMARCA4, SMARCA5, SMARCB1, SMARCD1, SMO, SND1, SNRPD3, SOCS1, SORBS2, SOS1, SOX17, SOX2, SOX9, SP3, SPEN, SPI1, SPOP, SQSTM1, SRC, SRF, SRGAP3, SRSF2, SS18, SS18L1, SSBP2, SSH2, SSX1, SSX2, SSX4, STAG2, STAT3, STAT5A, STAT5B, STAT6, STIL, STIM1, STK11, STRN, SUSD1, SUZ12, SYCP1, TACC1, TACC3, TADA2A, TAF15, TAL1, TBCEL, TCEA1, TCF12, TCF3, TCF7L2, TEAD1, TECTA, TERT

Column: CAS-114-1710-s003.xlsx-gene_list-Unnamed_7
Caption: to hybridize and capture the genomic DNA of the target genes listed in Table **S1**  Table S1  Click here for additional data file
Genes (74): ELOC, STK40, SUFU, SUZ12, SYK, TBX3, TCF3, TCF7L2, TERT, TET1, TET2, TFE3, TFEB, TFG, TGFBR1, TGFBR2, THADA, THRAP3, TMCC1, TMEM127, TMPRSS2, TNFAIP3, TNFRSF14, TOP1, TOP3A, TP53, TP63, TPM3, TPM4, TRAF2, TRAF3, TRAF7, TRIM24, TRIM27, TRIM33, TSC1, TSC2, TSHR, TTK, TYMS, U2AF1, UBE2L3, USH1G, USP22, USP6, VAV1, VCL, VEGFA, VGLL4, VHL, VTCN1, VTI1A, WDFY2, WIF1, WT1, WWTR1, XIAP, XPO1, XRCC2, YAP1, YES1, YWHAE, YY1, ZC3H7B, ZCCHC8, ZFHX3, ZFYVE19, ZMYND11, ZNF384, ZNF444, ZNF700, ZNF703, ZRSR2, ZSCAN30

Column: CAS-114-1710-s001.xlsx-Sup_Table_3-Unnamed_2
Caption: 15 (7.6%, Table 1). The genomic data for all patients are shown in Table **S3**  Table S3  Click here for additional data file
Genes (378): ABL1, ACVR1, ACVR2A, AKT1, AKT2, ALK, ALMS1, AMER1, ANKRD11, APC, AR, ARHGAP35, ARHGEF12, ARID1A, ARID1B, ARID2, ARID5B, ASPM, ASXL1, ASXL2, ATF7IP, ATM, ATP1A1, ATP2B3, ATR, ATRX, AXIN1, AXIN2, AXL, B2M, BAP1, BARD1, BBC3, BCL2L1, BCL2L11, BCL6, BCOR, BIRC3, BLM, BMPR1A, BRAF, BRCA1, BRCA2, BRD4, BRIP1, BTK, CACNA1D, CALR, CARD11, CASP8, CBFB, CBL, CCND1, CCND2, CCND3, CCNE1, CD274, CD276, CD79B, CDC73, CDH1, CDK12, CDK4, CDKN1A, CDKN1B, CDKN2A, CDKN2B, CEBPA, CHEK2, CIC, CMTR2, COL22A1, COP1, CRACD, CREBBP, CRLF2, CSF1R, CSF3R, CTCF, CTLA4, CTNNB1, CUL3, CUL4A, CXCR4, DAXX, DCUN1D1, DDR2, DICER1, DIS3, DNAJB1, DNMT3A, DNMT3B, DOT1L, DROSHA, E2F3, EED, EGFL7, EGFR, EIF1AX, EIF4A2, EP300, EPCAM, EPHA3, EPHA5, EPHA7, EPHB1, ERBB2, ERBB3, ERBB4, ERCC2, ERCC3, ERCC5, ERG, ESR1, ETV6, EZH2, FANCA, FANCC, FANCM, FAT1, FBXW7, FGF19, FGF3, FGF4, FGFR1, FGFR2, FGFR3, FGFR4, FH, FHIT, FLCN, FLT1, FLT3, FLT4, FMN2, FOXA1, FOXL2, FOXO1, FPR1, FUBP1, FYN, GATA2, GATA3, GLI1, GNA11, GNAS, GREM1, GRIN2A, GSK3B, H1-2, H2BC5, H3-3B, H3-4, H3C1, H3C10, H3C13, H3C14, H3C2, H3C8, HGF, HOXB13, HRAS, IDH1, IFNGR1, IGF1, IGF1R, IGF2, IKBKE, IL7R, INPP4A, INSR, IRF4, IRF6, IRS1, IRS2, JAK1, JAK2, JAK3, JUN, KAT6A, KDM5A, KDM5C, KDM6A, KDM6B, KDR, KEAP1, KIT, KLF4, KLF5, KLHL5, KMT2A, KMT2B, KMT2C, KMT2D, KRAS, LATS1, LATS2, LMO1, MAP2K2, MAP3K1, MAP3K13, MAP3K14, MAPK1, MAPK3, MAX, MCL1, MDC1, MDM2, MED12, MELK, MEN1, MET, MGA, MITF, MLH1, MRE11, MSH2, MSH6, MST1, MTOR, MUTYH, MYB, MYC, MYCL, MYCN, MYEOV, MYOD1, NBN, NCOA3, NCOR1, NEGR1, NF1, NF2, NFE2L2, NKX2-1, NKX3-1, NOTCH1, NOTCH2, NOTCH3, NOTCH4, NRAS, NSD1, NTRK1, NTRK3, NUP93, PAK1, PAK5, PALB2, PASK, PAX5, PBRM1, PDCD1, PDGFRA, PDGFRB, PDYN, PGR, PHOX2B, PIK3CA, PIK3CB, PIK3CD, PIK3CG, PIK3R1, PIK3R2, PLCG2, PMS1, PMS2, PNRC1, POLD1, POLE, PPM1D, PPP2R1A, PRDM1, PRKACA, PRKAR1A, PRKN, PSIP1, PTCH1, PTEN, PTPRD, PTPRS, PTPRT, RAB35, RAC1, RAD21, RAD50, RAD51B, RAD51D, RAD54L, RARA, RASA1, RB1, RBL1, RBL2, RBM10, RECQL4, RET, RGS7, RHEB, RHOA, RICTOR, RNF43, ROBO1, ROS1, RPS6KA4, RPS6KB2, RPTOR, RRM1, RUNX1, RYBP, SDHA, SDHC, SDHD, SETD2, SF3B1, SH2B3, SHKBP1, SHQ1, SMAD2, SMAD3, SMAD4, SMARCA4, SMARCB1, SMARCD1, SMO, SOCS1, SOS1, SOX17, SOX2, SOX9, SPEN, SPOP, SRC, SRSF2, STAG2, STAT3, STAT5A, STAT5B, STIM1, STK11, STK40, SUFU, SUZ12, SYK, TBX3, TCF3, TCF7L2, TENT5C, TERF2, TERT, TET1, TET2, TGFBR1, TGFBR2, TMEM127, TMPRSS2, TNFAIP3, TOP1, TP53, TP63, TRAF2, TRAF3, TRAF7, TSC1, TSC2, TSHR, TTK, TYMS, UGT1A1, VAV1, VHL, VTCN1, WT1, XIAP, XPO1, YES1, ZFHX3, ZNRF3, ZRSR2
